Paper: PMC7303181
Gene lists read by software from the paper's tables and supplementary files (Rummagene). Names were converted to human gene symbols, whatever the organism studied; row order is not kept.

Column: 41419_2020_2663_MOESM1_ESM.docx-3-Gene
Caption: order, and family level of gut microbiota in the obesity model in Supplementary Table **S1**  Supplementary tables
Genes (11): ACTB, APP, BACE1, CYBB, GPX4, NOX1, NOX3, NOX4, PSEN1, SOD1, SOD2
